Source: Rummagene, which extracts columns of genes from supplementary tables. Genes are given as human symbols even where the study used another organism, and not in the table's order.

Genes (18): RNF126 RLIM PJA1 HERC4 RFWD3 TRIM11 MKRN2 CDC26 MEX3C RNF14 RNF2 TRAF6 HERC6 RNF41 MARCHF3 SUGT1 ZNF598 SAE1
Column: NIHMS41102-supplement-1.pdf-2-Unnamed_0
Caption: gene. Forty-five genes scored 5/6 or 6/6 and these were chosen for further investigation (**Supplementary Figure 1a**)  Supplementary Figure 1: A) Schematic outline of E3 ligase and DUB screening. B) F-actin organisation in Detroit 562 and SCC12 transfected with Traf6 and ZA20D1 siRNA. C) i) Quantification of the long axis of Detroit 562 cells following mock, control, Traf6 or ZA20D1 depletion. Min, Max, quartiles and mean are shown, >50 cells analysed for each condition, * indicates p<0.01 one way ANOVA. ii) Quantification of the percentage of Detroit 562 cells with microspikes >7.5μm. >50 cells analysed for each condition, * indicates p<0.01 t-test. iii) Quantification of the long axis of SCC12 cells following mock, control, Traf6 or ZA20D1 depletion. Min, Max, quartiles and mean are shown, >50 cells analysed for each condition, * indicates p<0.01 one way ANOVA. iv) Quantification of the percentage of SCC12 cells with microspikes >7.5μm. >50 cells analysed for each condition, * indicates p<0.01 t-test. D) Invasion assays E) List of 29 genes that gave consistent F-actin cell morphology changes when depleted with multiple independent siRNA together with their requirement for SCC invasion (as judged by siRNA smart-pool mediated depletion in SCC12 cells).Supplementary Figure 2: IKK inhibitors block IκB degradation. A431 cells were treated with TNFα (31ng/ml) for the times indicated in the presence of either IKK inhibitor (a) or (b). Western blot analysis shows the levels of pIκB, IκB and β-tubulin.Supplementary Figure 3: A) Validation of Traf6 antibody on formalin-fixed paraffin embedded material. Cells pellets of either mock transfected or Traf6 siRNA#2 or #3 transfected A431 cells were formalin fixed, paraffin embedded and sectioned before staining with a Traf6 antibody or no primary antibody (control). Samples were counter-stained with haematoxylin. B) Traf6 staining of three oral SCC biopsies and three normal oral mucosa biopsies. Left-hand panels show staining in the absence of Traf6 primary antibody. Samples were counter-stained with haematoxylin. C) Quantification of Traf6 staining in multiple regions of oral SCC and normal oral mucosa biopsies. Also, included for comparison is quantification of Traf6 levels in A431 SCC cells. D) Traf6 staining in patient matched oral SCC and normal oral mucosa biopsies. β-catenin staining is also shown to emphasise epithelial and carcinoma tissue. E) Validation of Traf6 antibody. Either mock transfected or Traf6 siRNA#smartpool transfected A431 cells were fixed, paraffin embedded and stained with a Traf6 antibody (white). Samples were counter-stained with phalloidin (red). F) Traf6 staining of one vulval SCC biopsy and one normal vulval mucosa biopsy. Left-hand panels show staining in the absence of Traf6 primary antibody. Samples were counter-stained with haematoxylin. G) Quantification of Traf6 staining in multiple regions of vulval SCC and normal oral mucosa biopsies. Also, included for comparison is qua [...]

Paper: PMC3446864
